Paper: PMC10924741
Source: Rummagene, which extracts columns of genes from supplementary tables. Genes are given as human symbols even where the study used another organism, and not in the table's order.

Column: HEM3-8-e58-s003.xlsx-Supplementary_Table_3-Supplementary_Table_3_Gene_targets_and_preferred_transcripts_in_genotyping_of_CHIP_mutations
Genes (30): NPM1 PPM1D KIT IDH2 GATA2 U2AF1 FLT3 ASXL1 CBL STAG2 CEBPA BCOR SF3B1 KRAS TP53 ETV6 SRSF2 SETBP1 PHF6 IDH1 EZH2 TET2 WT1 NRAS DNMT3A RUNX1 PTPN11 CALR ZRSR2 JAK2

Column: HEM3-8-e58-s003.xlsx-Supplementary_Table_4-Supplementary_Table_4_List_of_inclusion_criteria_for_variant_filtering_based_on_previous_publications
Genes (29): NPM1 CEBPA PTPN11 KIT IDH1 EZH2 FLT3 IDH2 STAG2 KRAS CALR SETBP1 NRAS PHF6 TP53 JAK2 ASXL1 CBL ETV6 DNMT3A SF3B1 U2AF1 ZRSR2 SRSF2 GATA2 RUNX1 TET2 BCOR WT1
